Paper: PMC3733828
Gene lists read by software from the paper's tables and supplementary files (Rummagene). Names were converted to human gene symbols, whatever the organism studied; row order is not kept.

Column: 1752-0509-7-47.nxml--Unnamed_3
Genes (18): PCDH20, ZZEF1, RASEF, BMPR1B, VNN1, ITGA5, EDRF1, MAP1B, RAP1A, CLINT1, FEM1A, ARSJ, PFAS, CDKN1A, TPM1, IRF2, TSPYL2, SOX4

Column: 1752-0509-7-47.nxml--Unnamed_4
Genes (17): CYLD, MAPK7, ERBB3, WWC3, FGF5, SSPN, DNAJC3, DNAAF9, GJA1, NDFIP2, TPM1, TCF4, MPPED1, UNC5C, MMP2, HMGA1, ITGA5

Column: 1752-0509-7-47.nxml--Unnamed_5
Genes (13): STAT3, PELO, ERBB3, MAPK7, NAGPA, STAT5B, ACAD8, PCBP4, SCRIB, RASEF, CAV1, RAD17, TSPYL2
